Paper: PMC12722484
Gene lists read by software from the paper's tables and supplementary files (Rummagene). Names were converted to human gene symbols, whatever the organism studied; row order is not kept.

Column: 10753_2025_2314_MOESM4_ESM.docx-1-Target_Gene
Genes (23): OSBPL3 PAK1 PCDHA1 PCDHA10 PCDHA11 PCDHA12 PCDHA2 PCDHA3 PCDHA5 PCDHA6 PCDHA7 PCDHA8 PCDHAC1 POGZ RBM24 RIMS3 SEMA6D SLC4A4 SNCB TCF12 TOX UBE2J1 VAPB

Column: 10753_2025_2314_MOESM4_ESM.docx-1-Target_Gene_1
Genes (22): ADAM11 ANGPTL2 ARID1A ARNT BMF CBFB CCN1 CDKN1B CDKN1C CPNE8 DYRK1A ESR1 GNAI3 HIPK1 MAPK10 MEIS1 MYLIP MYO10 NAP1L5 NLK SHTN1 TLNRD1
